Paper: PMC12904728
Gene lists read by software from the paper's tables and supplementary files (Rummagene). Names were converted to human gene symbols, whatever the organism studied; row order is not kept.

Column: NIHMS2132754-supplement-4.csv--GeneName
Genes (2395): ONECUT1, ARHGEF2, RNASE1, FXYD2, ZNF844, IRX4, LIPF, PDLIM1, IGFALS, IFI44L, SHANK2, HAPLN1, POU3F4, LAMA2, CD200, PLA2G1B, SULF2, MUC12, LIMCH1, FSCN1, VGF, NR0B1, STRA6, PMEL, DCDC1, WDR72, USH1G, OTP, GC, COMP, PARD3, RBPJ, CPS1, OLFML1, KLK1, SUSD4, SST, EFNA1, KLF10, PYHIN1, SACK1E, ABCG2, FBN3, ANXA8L1, IL11, PAG1, HLA-A, PF4V1, CPED1, URM1, KCNS3, NTF3, CDC42EP4, TMPRSS4, AMBP, C20orf202, FZD1, INPP4B, APOC1, MELTF, ANTXR1, SH3GLB2, FYB2, HOXA2, WFDC2, TMEM255A, ZNF471, DPYSL3, SMARCD3, PACSIN3, PBLD, DBP, PLAUR, GRIN3A, CDH7, COL21A1, CLPS, ITM2A, DENND2C, TYMP, NEUROG3, FAM110D, LMO2, GSN, DTX1, GATA2, ALPI, GAST, MEP1A, TBX3, MFGE8, GALNT5, PDP1, UCN3, SMIM45, CEACAM6, LGSN, KLHL33, ADORA1, H4C12, ERCC6L, TMED6, IER3, UGT2B11, FRAS1, PRODH, ZNF700, KRT13, MAML3, TMEM145, SPTAN1, CHRNA4, CTSH, TUBB8, SPRR2F, KCNK16, ADCY2, METRN, SOSTDC1, GLI2, GEM, SMC2, GPER1, NOTUM, GAL, ELF3, JUN, CALU, FST, GATA3, TMC5, TNFSF15, NES, NPW, SORBS2, JPH4, SOX9, C1S, PDE7B, KLF5, BMP8A, NTN1, GPR50, NBPF8, TRIM46, BICDL2, ZNF750, SIRPB1, DHRS11, GABRR1, SEMA3A, SSTR1, PHOSPHO1, SAMD9L, NANOS1, TMEM63A, SEMA3B, CNN3, ECE1, SMIM18, SERPINA7, CAST, CRABP2, MT1E, IVL, RHOH, DSG2, GRIN3B, SLFN13, ALDH1L1, CRISPLD2, CGNL1, CNTNAP5, SULT2A1, ADD2, PSD4, GABRG1, MYO7B, ACP3, SP7, TRIM58, CEND1, GDF10, HLF, ECEL1, CTSC, PLD5, EPHA3, LIPH, PLSCR4, TRIM29, PDF, FAM181B, FSTL1, PPM1M, TGM2, ERMN, DLX3, ZIC1, ST8SIA4, MAP2K6, TLX3, ELAVL3, BTG2, FAT2, HTR1B, ERP27, APOBEC3B, IL31RA, ARHGEF19, SCUBE3, BRINP3, RLN2, ITGA11, CALHM2, DNAJC12, TCF4, NUGGC, BNC2, H2AJ, PODN, GUCA2B, SET, TAMALIN, GOLM1, CXCL8, SOBP, BHMT, CTRB1, SFN, CSRNP3, S100A4, C16orf54, IAH1, ENPP2, NTMT1, SLC2A9, ACYP2, POTEF, MPP1, KLK6, APOA2, IRX1, PRR35, PPARD, DUSP9, SPDYE10, BCL6B, CNNM1, CADM2, ACSM3, GPD1, MGMT, GMNN, DNAJA4, TCEAL7, CGN, KL, BCL6, HOXC6, NPIPA9, INHBA, ARHGAP18, SCN9A, OSBPL5, IER5L, ZNF667, HECW1, ZNF491, ZNF503, OXCT2, TFEC, HRH3, LRRTM2, CYP26B1, RASGRP1, EDNRB, ADH6, DOLK, TLL1, CD9, EPHB4, ADGRG7, CCND1, TCIM, GOLGA6L9, ARF6, LRRC19, SLC2A2, MYH6, S100A16, TNC, SLC40A1, OTX1, HIVEP2, SH3BP4, TFAP2C, GNG13, MATN2, FAP, CTRB2, CEBPB, SYTL2, ELAVL4, SERPINC1, POU3F2, SLIT1, TSPO, SELENOM, SYNGR3, KLF9, LZTS1, VSTM2L, CDH5, INAVA, ITPKA, NTNG2, PRODH2, SULT1C4, ZNF562, OR4E1, MARCKS, FAT3, CTSF, PLEKHA7, SORD, CPAMD8, ZYG11A, KYNU, ARHGAP24, ZNF280D, GAS2L3, GRTP1, ALDH1A2, PTN, PTPRQ, APOL4, CPM, ACSL5, GLRA2, GABRP, AGT, ABCC3, ELL2, AFP, STOM, AK4, BCL3, SLC18A2, TICAM2, CASZ1, OLIG3, IFITM3, HEYL, APOA4, TNFRSF9, ABLIM2, CFTR, ARRDC4, IGFBP3, ZNF440, RBPJL, KCTD12, S100P, HPDL, CASKIN1, SLC1A6, ALK, TRPM1, BCL2L14, NXN, SYNE3, EMP3, TXNRD2, FBN1, EGR3, ALDOB, COL23A1, AKAP12, TH, MUC6, IKZF2, SIX1, ADAMTS8, CREB3L3, MUC16, TLN2, TMC6, TAC3, CPB2, IRF1, H3-7, SLC7A14, HABP2, ADAM28, PIWIL4, ARHGAP27, SHISAL1, TMEM176B, NPNT, MCTS2, PTPRT, CDH26, OR2I1, SYTL5, LUM, KCNK12, IL36RN, KCNAB1, SOX3, BMP2, DLX4, ZC3H11B, CEL, CCDC141, CRIP2, B4GALNT3, ANGEL1, PLAU, LIF, SLITRK1, TNFAIP3, STXBP6, MYOM2, OPRM1, ASCL1, AJAP1, CXCL2, IYD, SPATA4, ATP6V0D2, ADGRL3, ACOT12, UGT2B7, FOXF2, AGR3, CRYGN, STEAP3, SLC22A16, P2RY6, LBX2, PARVB, PRDM6, PCDHGB4, ADD3, CXCL11, SLC38A8, PDE3A, IGF2BP3, C1QTNF4, TACC1, TMSB10, C1QL1, KCNIP1, MUC22, LARGE1, PLCH2, BAMBI, HMOX1, ABCC2, BTBD3, CELSR1, CBX2, TMEM54, SLC5A9, P2RY2, KRT40, LDHA, RAB17, TMEM233, COL3A1, PLP1, EFNB1, ARHGAP29, FER1L6, SEMA3D, CLEC7A, CLDN7, HSPG2, INSYN2A, NENF, MYH4, KLHL17, PIEZO1, LRP2, NID2, FOXS1, EPHB6, CIROP, BAG2, CATSPERT, COL11A2, NFIL3, SAMSN1, TMOD1, LRRC74B, ELMOD1, FGF19, MUC5AC, ULBP1, TSPAN8, NR1H4, MADCAM1, PCDHA6, KCNA2, NAAA, LTBR, NR4A1, ANKRD1, FLNB, KLK7, WNT7A, CRLS1, DMKN, KCNG1, ARHGAP23, MRC2, CCDC188, RGPD5, C12orf56, IGFN1, AKR1D1, BMPR1B, PITX2, ZER1, HES6, SMIM24, SLC38A1, NPTXR, KRT15, CBR1, DEPDC7, KRT77, GPR148, PDX1, SMOC2, ADTRP, ADAMTS4, ABTB2, PRRT1B, ENPP1, POU4F2, HSD17B2, PAM, ASTL, ZNF578, ANO4, RNF144B, PAEP, SP6, KY, EYS, RBM46, MGAM, FGL1, CREB3L1, NUDT4, VGLL3, PTCH1, RIMBP2, SEMA3C, TRPC7, SECTM1, FCGBP, MCL1, NKD1, FAM156A, TNNT3, ANKRD33B, MYBPC2, SCTR, ZIC3, SLC17A9, OVOL1, ITGAV, TAGLN2, SLC38A4, IL4R, ADAM19, PFKFB3, LRRN3, PRIMA1, SIPA1, COL9A2, IL22RA1, MAGED4B, ID3, SLC28A3, TBX4, LOXL2, LTBP4, L1TD1, NFE2, PTPN13, CNIH2, TNFRSF21, SULT1A2, CAV1, WNT6, POLRMT, SLC26A3, STUM, CFC1B, CRB1, PCDHB16, PCDHB8, ABCA4, CHRDL1, GLB1L3, MUC15, FER1L5, KIRREL2, IL13RA1, TMPRSS2, SOWAHC, HOXA4, DGLUCY, KRT23, ADCY1, BMERB1, PKNOX2, NHLRC1, LAMC3, PTGES, CDH17, COL26A1, SLITRK2, KLHL29, SLITRK6, CST3, A2ML1, P4HA2, NKAIN4, TMEM132C, PPFIA4, COQ4, SLC14A1, ATP1B1, STS, BNIPL, APOE, ZIC2, KRT1, CD44, CNTN4, JUND, MYRFL, SIGLEC6, TFF2, IL18, ZNF572, LAMP5, SLC16A1, ANO2, UNC13D, PTPN14, TTYH2, TTC9, CXCL1, IHH, THSD7B, PHOX2A, CDX1, VSTM2A, CPNE2, ERG, THEM6, ANKRD63, NLRC5, MUC3A, CRABP1, FOLH1, ADGRL4, IGDCC4, IQSEC3, FOSL1, IL33, EREG, NPAS4, SMO, SYNPO2, FAXDC2, HOXA3, TRPM3, LRRC32, BTNL8, ADRA2C, GCGR, LDB2, BTNL3, TRPM6, SGK1, SERPIND1, ITGA2B, ULBP2, MAT1A, MAGED4, NECTIN4, UNC5C, PAX9, MFSD2B, GATA5, ONECUT3, KRT18, CCL20, DQX1, TRPV4, MRO, TMEFF1, PRRT4, HSD11B2, EPOP, ZNF736, USH2A, IRX3, KCNJ4, GNG7, PLCB2, COL6A2, SLC27A4, PRSS33, CD300A, CLCN1, GBP3, CCN4, CBLN4, IL1A, ADAMTS20, PCDH15, NPPC, IER5, SACK1H, GGT5, CASP1, HLA-DPA1, JUNB, RHCG, FOS, FAM241B, DYNC1I1, SLC37A2, CACNA1H, HLA-DOA, FBLN1, PIK3AP1, SOCS3, KCNJ12, PLBD1, OR2W3, RBP2, AOC1, ANTKMT, LRRC8A, ILDR2, FAM135B, PSTPIP2, KERA, PLAAT5, SPOCK2, VTCN1, CSTA, CDH11, DSC2, KCNK1, H1-10, BIRC3, PHYHD1, RAG1, ITGB7, PRRG3, CSF3R, TM4SF1, TMEM130, TRIM71, CXCL6, TOR1B, MALRD1, FFAR4, UPK1B, SPHK1, PRRX2, TAGLN3, RFTN2, DUSP5, PALM2AKAP2, SERPINA10, HCAR2, DNAAF1, RCN2, CASP4, SBSPON, MOGAT3, CSMD1, SLC6A7, SCEL, F2R, BMF, LEFTY1, SOX21, ERLN, MMP23B, GBA3, IRAK4, PLCXD3, ZNF662, ITPR3, S100A14, RAB31, GSTT2B, IGFBP4, COL12A1, EIF3CL, PXDN, XCR1, CCKAR, FGA, EXPH5, CHST2, DISP3, DUOX1, USP20, GPX3, UPK3A, AHNAK, PPIC, LTB, CHD3, GCLM, ADAMTS9, ZNF439, SYNPO, GALNT15, WNT11, TMPRSS11A, ABRACL, RTBDN, NPC1L1, SLC7A5, EGFR, CAPN9, ESAM, PNPLA3, CEMIP2, HS3ST5, STAB1, TACSTD2, BTNL9, LATS2, CYP19A1, DCN, BHLHE22, INKA1, FGB, SMYD1, SPARC, H2AC15, SPRR3, TAGLN, CPB1, TCN1, ANPEP, CRTAP, NKX6-2, PRUNE2, THBS1, CCK, DPYS, DUOX2, IFITM2, IRF8, TANC1, GUCY1A1, MGP, SLC22A8, NHLH2, TIMP2, KCNK10, FLVCR2, PCDH9, TSKU, NQO1, COL9A1, NBPF11, GALNT13, SLC9A4, FRRS1L, PTHLH, MGLL, BNC1, TNS1, FAM234B, SCG2, SLCO2A1, MXRA5, LY6L, CALB1, CRH, HBD, TMEM178A, SLC1A1, SCARF2, MYH7, TNNI1, KCNN4, CAPNS2, HSPB1, GABRA5, CCN2, BMP3, PRSS35, TUB, ZFHX4, COL5A1, SLC28A2, ABLIM1, PCDHB13, EFHD1, ZNF732, ATP6V1B1, TBC1D1, USP2, CNIH3, C17orf107, DUOXA1, SIPA1L3, CXCL14, CIDEC, PDLIM2, CYP46A1, ZNF69, EIF3C, PCDHB14, TPGS1, PCDH10, ACACB, NPB, RAP2B, ZNF37A, LHX4, LIPC, GSTA1, CCSER1, FZD10, MCOLN3, RIN3, PDXP, CLSTN2, ALB, MMP2, RBP3, GOLGA2, CDC42EP1, SCUBE1, MYOCD, CARD11, CACNG7, HAND1, NLGN2, DPF3, TRPV6, SFRP5, LGR5, APOH, HSD3B1, CHRD, PLSCR5, RBP4, MARVELD1, TMT1A, PRKD1, NPIPB13, DUSP26, ALDH1A3, OBP2A, TJP3, ZG16, C1QTNF7, FIBIN, RBMS3, PAPPA, ELFN2, SYNE2, OBP2B, LYNX1, GJB1, SUSD2, LAMA4, FOSB, SELENOP, ABCC4, NTRK2, COL9A3, CLDN10, AGBL4, ST6GAL1, BLNK, AQP12A, NEDD4, REEP6, NUAK2, PLVAP, PIP5K1B, SALL1, HSPB7, SCGB1A1, TMEM160, SUSD3, NECAB1, CYP2B6, C3, HAP1, ZNF726, SERPINB7, PTPRO, FAM131B, ST6GALNAC1, PKP1, PLAGL1, SP5, NAB2, STAP2, EPHA10, CAPN6, NOG, RPL23, ICAM1, ACTG2, DACT1, ST14, FGF7, BPIFA1, VGLL1, REG1A, TLX1, CXCL3, IFI6, GNGT1, GABRG2, TM4SF5, AADAC, CST6, GDPD5, POMC, ITGA1, C19orf81, UGT8, CLCA1, MAP3K20, FAM13A, CHODL, ODF2, PAX3, SPON1, SLC6A4, DOCK9, TLX2, CCR8, TSLP, LIMS1, KRT81, SEMA7A, SHANK1, ANXA13, CHDH, CHRNA5, NOTCH1, PCDH18, LDLRAD2, PPP1R3C, PAMR1, NOL4L, OAF, KRT6B, AREG, FSTL4, FZD2, HSPB8, MAST4, PCDHGA10, AGMAT, SH3TC2, IL1RN, ACTC1, PDZD7, LAMB1, PCDHB11, PRSS1, KRT80, H2BC21, MYORG, SP8, SLC17A8, NPY, IGSF1, GNG3, TLR3, COL1A2, CLIC2, COL19A1, SEZ6L, TFAP2B, BARX2, MAOB, LRRC61, NCF2, SLC51B, SULF1, CLIC3, LMX1A, AQP10, SBK2, CHSY3, GLI1, KRT20, CPA1, FAM171A2, KISS1R, NUP188, MYOF, PPEF1, ADAMTS16, CD34, MST1R, SVIL, GATM, SERHL2, TEAD3, GPR107, VEGFC, DOLPP1, TTYH1, MYO1C, PTGS2, PLEKHG7, F2, AEBP1, PHGDH, VSIR, SAC3D1, CCDC60, CDK2, IGF1, SEL1L3, ZNF385A, EPN3, GCNT2, GAREM2, FHAD1, TGFA, COL17A1, CPA2, CDKN1A, SLITRK4, LCP1, LY6E, SNAP23, C8orf82, ZIC5, P2RX2, SLC22A3, CDH3, FRZB, DLK1, COL6A3, ITPKB, EFCC1, NIBAN2, ST8SIA2, SOAT2, TXNIP, URAD, NR5A2, SLC34A2, EBF3, INHBE, HLA-C, ZNF114, MYO1H, PRR7, GPA33, PRAG1, ZHX1-C8orf76, SQSTM1, SDCBP, HEY1, LRRK2, BHLHE40, ETS2, ANTXR2, WNT7B, CRTAC1, TPH1, CNTNAP3, UGT3A1, QPCT, SI, ACE2, SPRR1B, CMYA5, GAD1, TNFRSF10B, EVA1B, SLIT3, EPHA7, ABCC8, DACT3, ATP2C2, TCEA3, SLC4A4, CHST3, ADGRA2, LRRC8E, COL4A2, ZNF835, ELMO1, DOCK10, SLC51A, MOSPD2, KRTDAP, MCC, TWIST1, KRT5, SCT, CEACAM5, NPY1R, TFAP2A, NEUROD4, PPARGC1B, COL14A1, CRLF1, MAGEC3, VCAN, PGLYRP4, MBNL3, WIF1, KLHL34, KRT14, GFRA3, MMP17, KCNJ16, SERPINA1, G0S2, DUOXA2, ITIH5, IL1R1, PLEKHG1, CTSV, ARPC1B, ERVH48-1, CACNA1A, MAB21L2, LYPD5, ASB6, SOX2, TSPAN11, LRRTM1, GJB2, UBASH3B, SLC2A5, NCAN, PAH, ITGA4, PCSK1N, SERPINI1, SOX8, C9orf78, CYP2S1, SLC13A5, HDC, CCN1, MUC13, TP63, RPL38, EGR4, CAPG, LAMA3, MFAP5, CA7, MIGA2, F5, CTHRC1, OSR1, FABP2, ZEB2, NTF4, ZFHX3, CYP3A5, EMP2, TAAR1, SPATA20, LRRN4, PTF1A, MATN3, TMEM271, CDH18, EPHA8, TRIL, UTRN, PALD1, SOX1, TBX5, TLR5, RAB3B, KRT19, OLFM3, KRT8, BMPER, KITLG, COLEC12, PLG, KLHL4, TNF, MEIS1, SLC18A3, ADAMTS18, PLAT, NOTCH2, CASP10, EPS8L1, MAP3K7CL, TMEM45B, OLFM1, SOCS1, PLA2R1, AADACL2, CLDN18, F3, NAALAD2, TCHH, BTBD17, ALOX15, CPZ, FBXO2, ITIH3, GJA1, KLK8, WNT9B, RBMX2, SDC1, IL2RB, MMP7, HMGCS1, TEKT4, SLC4A10, GRID2, LEPR, AGR2, UNC5A, GUCY2C, FN1, NKX6-1, MECOM, RCC2, CCDC9B, RDH10, TMEM151B, BHMT2, PTGER3, FOXC1, LINGO1, GRIK3, BIK, LARGE2, MYH15, ZNF580, EPYC, IL16, DAPP1, GRHL3, GPR3, MUC19, GALR1, CACNG8, CTXN1, MT-ATP8, SNAI1, SLC18A1, AMN, MLC1, STC1, POFUT1, SV2B, VAT1L, SLC12A7, RAC3, VIT, G6PC2, EPHA5, TINAGL1, MEST, MNX1, SLC25A48, ADAMTSL3, SORL1, GATA6, TFF1, PLCB3, SLC5A1, RCSD1, EPHX3, ALCAM, SLC26A4, CEBPA, SNED1, MLPH, CXorf49B, GPR119, RAB26, APOM, RASD1, UGDH, LAD1, LHFPL2, SMAD9, TAFA1, PTPA, RAB11FIP4, TMEM150B, COL2A1, KCNK13, PERCC1, NKX6-3, CD55, TMEM26, HIC1, ADRA2A, CALY, PRDM1, MEGF6, ZNF763, MME, ST6GALNAC2, VMP1, KIRREL1, PABIR3, LIN7A, REG3G, RELN, F2RL1, MEI4, ZNF579, ZIC4, TGFBI, CAMKV, ANXA2, TRIM17, PCSK1, SHOX2, RNF182, SGMS2, GAS6, SLC30A1, HBE1, LAMC1, PAQR6, LEMD1, CX3CL1, ARX, BOC, RTL1, AQP12B, APLP2, GDF7, MAMLD1, C3orf80, ANGPT2, LDLRAD3, PERM1, FGFR2, SERPINA5, GRIP2, NHERF4, CAMK4, SYT4, KIF3B, HLA-DMB, PHETA2, PLPP4, KLF6, CSNK2A3, COL4A1, ZNF804A, DDR2, FLNA, NTN3, SVEP1, ICOSLG, NEFM, COL13A1, ZFP42, PTGDR, LYZ, KRT24, TCP11X1, FGG, TNFRSF19, TLE3, TBX22, AKAP7, CYP1B1, PLTP, GALNT6, JAG1, HMX1, SLC7A9, PTGER2, BOK, HR, SFRP2, SLC26A2, CCDC198, RASGRF1, ITGA7, GPR6, CNTNAP4, CD36, ARHGAP28, B3GAT1, WNT5B, PLLP, RARRES2, RBM3, ACHE, SLC39A4, EGR1, MSX2, GLRA3, EZR, CYTIP, AHSG, ARSI, S100A9, ZFP28, S100A10, LRMDA, ZNF558, IAPP, FGF10, ZCCHC24, C11orf87, FBLN2, SIRPA, STK38L, CSF1R, TSPAN6, IL1RAP, UGT3A2, DKK1, CAPN13, LAMA5, PLEK2, LHX1, ZNF350, GPR55, FADS6, TMEM40, AQP3, SORCS1, PPM1N, AKR1B10, DGAT1, EYA1, TCF24, NID1, PLEKHB1, SLC6A14, HMGA2, KCNK6, PDGFC, CLDN4, CXorf49, SPTLC3, IGFL1, LAMB3, PABPC4L, DZIP1L, RGPD6, HMCN1, ART4, HES1, CERS3, WWC1, PLXNA2, UST, LRIG1, KLC3, AOPEP, DKK2, FRMD6, INS, SHD, CALHM5, CCDC88C, PTAFR, CCL5, TMBIM4, GRHL2, SYT13, IL17RB, HEPH, VIPR1, LGI3, GPR87, PKD1L2, MBOAT1, MTCL1, SCNN1A, CPXM1, IGFBPL1, LYPD1, SGCG, SLC12A8, ITGA9, SH2D3C, MEX3A, NUDT8, FUT3, ASB9, S100A7, KIAA1755, PCDHGB7, GABRB2, GALNT14, CD40, PPP2R2B, CCDC80, CYSLTR2, SEMA6A, POU3F3, APOBEC3C, FAM20A, TEAD2, LONRF3, CYP2J2, CLK1, ENC1, APOC3, ANO6, RHOJ, KCNJ13, ATP12A, TGFBR3L, PDZRN4, TMSB15A, PLCD3, ADGRE2, ZNF217, BCAT1, ETV6, LIFR, RDH12, PRSS8, GLIS3, CARTPT, GPC3, EHF, PPP1R12C, ALDH1A1, PXDC1, ITPRIPL1, KCNC1, ARHGAP26, MACIR, ID1, DMGDH, MMP11, PHGR1, HPX, TFPI, CRYAB, FZD4, SLC13A4, ADGRG1, LRAT, EXOC3L4, FNBP1, ZDHHC12, LAMA1, EMILIN1, CA4, DUSP1, NPR3, PCDHB9, CALD1, ERMP1, TRUB2, GBGT1, GPR179, BAHCC1, CLU, TPM2, DIRAS3, FLI1, SAMHD1, PKHD1, GFRA2, FOXQ1, HPGD, REG4, PLEKHA4, PDGFRB, PCDHB10, GLTPD2, PRSS23, VTN, SERPINB1, SLC6A11, DNAH8, P2RX1, GABRE, ANXA3, ADH4, ADGRG4, SMAGP, C6orf132, CABLES1, GDAP1L1, TRIP6, B4GALNT2, SERPINB13, FCHO1, ATP10B, DSG1, DGAT2, DUSP4, OTOGL, C5AR1, ABCA1, CXCL17, ANKRD65, TMEM220, NCCRP1, HSF4, TMEM190, LMNA, HSPA6, RAB5IF, CHST6, TF, EGFL7, PCSK9, LGALS4, MEGF11, CEACAM18, POU4F1, CTSE, ZNF865, TMEM163, TNFAIP2, ENPP7, HTR1E, CLDN6, CGB7, JAG2, CDHR2, ARAP3, C3orf85, TMEM154, GRAMD1B, ADORA2B, ACSL1, NNAT, TEX11, NICOL1, RGS22, RGS4, SLC15A1, CALB2, ELN, TMEM200B, CUBN, ASCL2, FAT4, MTTP, C8B, EPAS1, PRDX1, TDO2, COL15A1, SLC2A14, ADGRE5, CCDC92B, TUBA1A, ADAMTS15, WNT9A, ODC1, GRIN2D, HSPA12B, B3GNT2, MYOM3, FEV, BCAN, PCDHGA3, MUC17, AGMO, SPOCK3, HHIPL2, YBX2, ADGRG6, ASIC1, CGA, HSD17B6, HNRNPA1L3, SLC32A1, GDF15, CPN1, SLC30A2, MAMDC2, NEGR1, PCSK5, PAPPA2, PRRX1, PRTG, NLRP1, FFAR1, CHRNG, EGLN1, CYP7A1, CYP2C9, WNT4, L1CAM, MT-ND4L, IL32, SLC6A19, CCDC184, TRIM55, DDC, TRIM36, MVP, CYP4X1, ABAT, PCDHA3, CNGB1, GLE1, CTNND2, EFNB2, STAT3, NPPB, TXNDC5, FBN2, CCL2, GAL3ST4, NKX2-2, RHOB, LCN2, STAC, RSPO3, ANXA1, MMP1, SHISA7, TGIF1, APOA1, GNRH2, FLRT2, RHPN2, MMP14, DAB2, GJB7, LY6H, GLS, S100A6, MMRN1, SP100, FAIM2, FOXC2, SH2D5, C1QL3, HAPLN3, ACTR3C, SPINK1, CRYBG2, RGS5, OGN, DYNLRB2, ITIH2, NR4A2, KRT7, NKX2-1, NABP1, NCAM1, GAP43, GLDN, FOXO6, ABCC9, PIPOX, LGALS3BP, SYT5, CXCL12, CREG1, PRPH, PLEKHG4, SLC27A6, C6, CDH6, TMPRSS11E, ASPN, RUBCNL, KCNJ8, ISLR2, PRR15, RNF186, SLCO2B1, ASB4, NFKBIZ, P3H2, YAP1, ETHE1, IKZF1, FILIP1L, NNMT, AVPI1, CKB, IL2RG, ENDOU, VNN2, HEG1, GPR52, SLC19A3, VRTN, CHCHD10, SLC15A2, CDH12, MYLK, PLPP3, COL4A6, PDGFRA, ISLR, GPAT3, CBARP, PEX5L, COL8A2, TNFRSF12A, CD81, NGEF, CORO2B, ITLN2, IGFBP6, UNC5CL, DPPA4, HOXA10, GABRA3, UGT2B15, LY75, CIROZ, SYT1, MXRA8, LRRN1, NXF2, CHI3L1, GALNT9, PENK, SULT1E1, GADD45B, DAB2IP, PPP1R1B, PDE1A, RFX6, SOWAHD, ERICH4, COMT, NWD1, PRSS12, UACA, LRATD1, BEST1, GPHA2, SERPINA6, COL5A2, CRAT, SLC35F2, TECRL, KIAA1217, HCN2, VANGL2, C2CD2, SULT1B1, SLC1A3, ENTPD8, NPIPB4, CEBPD, VNN1, FLNC, STX19, KRT9, CCDC3, CD3G, SOD3, ACSS3, HTRA1, JDP2, NOXO1, SMAD6, LTBP1, F13B, WNK2, SLC10A4, PHLDA1, ADM, PTH1R, PAK3, KRT6A, ID2, TMEM106A, ELOVL2, RGMA, PPY, PCDH7, PIANP, SPART, GPR157, IGFBP1, ERRFI1, GPR149, FAM114A1, NR2F2, TBX2, SYT8, SERPINH1, CHCHD2, MPZL2, TMEM132E, GSTM1, JSRP1, GLDC, PKP3, TIMM23B, ADAMTSL5, RHOF, AQP7, SLC5A5, ERVFRD-1, LTBP3, CLIC5, GDA, LRATD2, MFNG, SDC4, CDR2L, SNTB1, ATG9B, FSD1, KANK4, TNR, PCP4L1, DSG3, FLACC1, RNF213, CDHR5, HOXB2, TBX1, M1AP, NFIX, HMGCS2, SEMA3F, NIBAN1, CRYM, MMD, CRISPLD1, FAM151A, PDK4, DYNC2I2, MSMO1, UPK2, ZFP36, PAPSS2, PCDHGB6, ABCA12, PPP2R2C, FXYD5, TUBA1C, NPAP1, CST1, PSAPL1, TAC1, SLC1A5, B2M, MYL9, LGALS3, RTP4, KAZALD1, MAL, DRD4, ADAMTS6, CELF5, PITX1, HIF3A, FRK, TP53I3, NTS, CYP1A1, CHP2, FOSL2, FABP1, PTP4A1, RYR2, LCT, CFAP47, PIEZO2, MSX1, PDE2A, LRP11, VASN, PROM1, VSIG1, MT-ND1, RGS11, CP, CST4, MYO18B, SLC22A7, DOC2A, MTUS1, SH3PXD2B, FMO1, NEFL, MYT1L, MDGA1, TTC29, NDRG4, WNT10A, CARMIL1, ERVW-1, DHFR, TMEM119, ADAMTS1, GRHL1, GSTA2, SYT6, DEPP1, APOL6, ZNF454, ITIH1, HES4, TINCR, FREM1, GASK1B, ATP1A2, RASSF9, EVA1A, TYRP1, AMOT, GLP1R, ARHGAP40, MAPK4, COL18A1, SSTR3, VWA5B1, SCUBE2, PLEKHN1, RIPK3, COL11A1, MUC1, KCNE4, SPATA13, OLIG1, FAM43B, HMGN5, FSTL5, PAX4, GREP1, TOR1A, MMRN2, BMP7, TUSC1, CNTFR, TFPI2, PM20D1, SGPP2, LRFN2, TPM1, TLR2, SERPINB12, DPYSL5, EYA2, FAR2, ITGB4, ANKRD9, TMEM72, LYPD3, AQP5, GPR26, HHLA2, HLA-B, SH3RF3, RIPOR2, PLPPR3, TNNT1, EDNRA, WLS, SPP1, TMEM59L, HKDC1, PPP1R14A, SERPINI2, SCN7A, JPH2, ADAMTSL4, FUOM, RASGRP2, NPIPA7, GAS1, WNT3, S100A11, APOB, P2RY4, GPR37L1, ZC3H12A, ADRB1, COL6A6, SAT1, CDKN1C, TYRO3, S100A13, FUT4, EVL, POTEE, VEPH1, KCNJ5, KIT, SPIB, SPOCK1, SAMD13, AXL, BMP2K, PCK1, RGPD1, SOX17, MYO9A, CACNA1G, EVPL, GALK1, DYSF, STMN4, BACE2, PLCD4, RTN4RL1, PON3, TENT5C, ITPR2, ZNF441, PKP2, ALX4, RNF19A, CIBAR2, TIMP4, CTSB, ASXL1, C1QL2, KCNA4, JRK, KRT4, TOR4A, SAMD5, PCDH12, SLC2A3, COL1A1, PDLIM3, KCNK5, MASP2, VSTM4, FLRT3, SLC30A10, UNCX, CLMN, PLD1, PTPRB, GPC4, SACK1B, CSRP1, CDH8, PROC, CPXM2, UGT2B17, VIPR2, IGFBP7, ALS2CL, POSTN, MAPT, DCDC2, LRRN2, SLC7A7, PARVA, LHFPL6, NDNF, IRX2, CCBE1, CITED4, ADAMTS19, PODXL, MYL3, LIN28A, GCOM1, SPAG4, AKR1C4, TBC1D13, ZBTB7C, ESM1, IL20RB, WNT5A, PTPRN, TAP1, MMP9, EGFLAM, CDX2, BCL9L, MYO1A, SLC5A4, TRIML2, DPEP1, SLC6A3, NRP2, IER2, FMN1, KRT16, ITGB6, KRT17, PSMB8, CBLN1, CCDC68, CARD6, NEB, DEPTOR, SNAP91, ARRDC3, PEAR1, A2M, TACR3, CTU1, NPBWR1, FLOT1, GABRA2, NEXMIF, VMO1, EMCN, TRNP1, ECM2, KCNK17, TRIM50, PPP1R13L, UGT2A3, OSR2, CCDC125, MEIS3, GPRC5A, UGT2B10, HTRA3, OCLN, DIO3, ADCYAP1, LEF1, TMC3, SERPINF1, EPHA4, SLC7A10, GALNTL6, MID1, CAMK1D, ARHGEF28, CD93, RET, LCK, SERPINB2, GJB6, THRB, CEMIP, HNF1B, CXCL5, TSPYL5, SESN3, MFAP4, GREB1L, CDKN2B, LGR6, MCUB, NDUFAF8, HLA-DPB1, NHS, FAM107B, RHPN1, GPR161, PABPC1L2A, GULP1, XPNPEP2, C1QTNF8, NT5DC2, SORCS2, PI3, TEX22, ACSL3, TMEM238, RARG, MYBPC1, ERO1B, ACAN, MANSC4
